Paper: PMC9233802
Source: Rummagene, which extracts columns of genes from supplementary tables. Genes are given as human symbols even where the study used another organism, and not in the table's order.

Column: 12967_2022_3489_MOESM1_ESM.xlsx-Table_S2-Unnamed_5
Caption: protocol was approved by the Ethics Committee of the Shanxi Medical University (Approval No. 20**1**)  Additional file 1: Table S1. Clinical features of the ESCC patients cohort. Table S2. Differentially expressed proteins in proteomics (fold change > 1.5 and p value < 0.05). Table S3. Motif logo and model. Table S4. Differentially expressed glycoproteins and glycosylation sites in normalized N-glycoproteomics (fold change > 1.5 and p value < 0.05). Table S5. The details of the 179 significantly regulated glycoproteins in ESCC. Table S6. Label-free based N-glycoproteomics of ESCC cell line normalized by proteomes. Table S7. LCA enriched glycoproteins in ESCC cell line. Table S8. UEA-I enriched glycoproteins in ESCC cell line
Genes (1079): A1BG, A2M, A2ML1, AATF, ABCA8, ABI3BP, ABLIM1, ABRACL, ACAT1, ACP3, ACTA2, ADAMTSL5, ADAR, ADH1B, ADH4, ADH5, ADH7, ADIPOQ, ADIRF, AFAP1L2, AFM, AGFG2, AGPS, AGR3, AGT, AGTRAP, AHCTF1, AHDC1, AHSG, AIF1L, AKAP12, AKAP8, AKAP8L, ALDH1A1, ALDH1B1, ALDH1L1, ALDH3A1, ALDH6A1, ALDH9A1, ALG5, ALOX12, ALYREF, AMBP, AMER3, AMPD3, ANK2, ANKRD35, ANP32A, ANP32B, ANP32E, ANXA1, AOC3, AOX1, APCS, APEX1, APOA1, APOA2, APOA4, APOB, APOD, APOF, APOH, APOL2, APP, AQP1, ARHGAP10, ARL5A, ARRB1, ARRB2, ASCC1, ASF1A, ASNS, ASPG, ASPN, ATAD2, ATL1, ATP11B, ATP1B1, ATP2B4, ATP6V1C1, ATRAID, ATRN, AVL9, AZGP1, AZU1, B2M, BAG4, BASP1, BAZ1A, BCAR1, BCAT1, BCCIP, BCHE, BGN, BICD2, BICDL2, BID, BLM, BLTP3A, BNIPL, BOK, BOLA2, BOP1, BPIFB1, BPIFB2, BPNT2, BTAF1, BYSL, C1orf116, C3, C4A, C5orf22, C6orf132, C7, C8B, C8orf33, C9, CA9, CACNA2D1, CACTIN, CAD, CADM1, CADM3, CALD1, CAMP, CAP2, CAPN5, CASP6, CASP7, CAV1, CAVIN1, CAVIN2, CAVIN3, CBFB, CBX3, CCDC126, CCER2, CD248, CD34, CD38, CD55, CD81, CD99, CDC27, CDC5L, CDH3, CDK1, CDK12, CDK13, CDK5RAP2, CEACAM5, CEACAM8, CEBPB, CEBPZ, CES1, CES2, CFAP20, CFB, CFD, CFDP1, CFH, CFHR1, CFHR3, CFHR5, CFL2, CGAS, CGN, CHD4, CHERP, CHORDC1, CIAO2B, CKB, CLCA4, CLEC11A, CLEC2B, CLIC3, CLU, CLYBL, CMA1, CNGB3, CNN1, COG6, COL11A1, COL14A1, COL15A1, COL16A1, COL18A1, COL1A1, COL1A2, COL21A1, COL28A1, COL4A1, COL4A2, COL6A1, COL6A2, COL6A3, COL6A5, COL6A6, COL8A1, COLGALT1, COMMD1, COX7A1, CP, CPA3, CPN2, CPNE1, CPSF4, CRABP2, CRCT1, CRIP1, CRIP2, CRISP3, CRNKL1, CRNN, CRTAC1, CRTAP, CRYL1, CSE1L, CSRP1, CSTA, CSTB, CSTF3, CTHRC1, CTNNBL1, CTSA, CTSB, CTSS, CTSZ, CWC22, CWC27, CXCL12, CXCL14, CYBA, CYBB, CYBRD1, CYGB, CYP27A1, CYP4F12, CYRIB, CYSRT1, DAAM2, DAG1, DAPL1, DCLK1, DCN, DDAH1, DDAH2, DDR1, DDX10, DDX18, DDX21, DDX41, DDX47, DDX5, DDX50, DDX60, DEFA3, DEK, DEPTOR, DERL1, DES, DHX15, DHX8, DLG3, DMD, DMPK, DNAAF1, DNAH7, DNAJB11, DNAJB4, DNAJB5, DNAJC9, DNAL4, DNASE2, DNM3, DNMT1, DNTTIP2, DOCK10, DPH1, DPT, DPY30, DPYSL3, DRC11L, DSTN, DTNA, DTX3L, DUS3L, EBNA1BP2, ECM1, EFHD1, EHD2, EIF2AK2, EIF4A3, ELAC2, ELANE, EMG1, EMILIN1, EML1, ENDOU, ENPP1, EPB41L2, EPHX1, EPHX2, EPPK1, EPS8L1, EPX, ESF1, ETNK1, EVPL, EXOSC4, F13A1, F13B, F9, FAM162A, FAM3D, FAM50A, FAM91A1, FANCI, FASTKD4, FBLN5, FBN1, FBN2, FBP1, FBXO2, FBXO3, FBXO6, FCGR3B, FERMT2, FGFBP1, FHL1, FKBP10, FKBP11, FKBP9, FLNA, FLNC, FMNL2, FMR1, FNDC3B, FOS, FOXO4, FSCN1, FUS, FUT6, FXR1, FZD6, GALNT2, GAR1, GBP1, GBP6, GC, GDPD3, GFM1, GGH, GIPC3, GLDC, GLE1, GLIPR2, GMDS, GMPS, GNA11, GNAO1, GNG12, GNL2, GNS, GOPC, GPC6, GPD1L, GPR119, GPX3, GRSF1, GSDMC, GSDME, GSTM3, GSTZ1, GTF2A2, GTF2E1, GTF2E2, GTF3C3, GTPBP4, H1-0, H2BC26, H3C15, HABP2, HAT1, HEATR1, HEATR6, HK3, HLTF, HMCES, HMG20A, HMGA1, HMGB2, HMGB3, HMOX2, HNRNPA0, HNRNPA1, HNRNPDL, HNRNPF, HNRNPM, HOMER3, HOPX, HP, HPGD, HPRT1, HPS3, HPX, HSP90AB1, HSP90B1, HSPA12A, HSPA12B, HSPB6, HSPB7, HSPG2, HSPH1, HTRA1, HVCN1, ICAM1, IFI16, IFI30, IFI35, IFIT1, IFIT2, IFIT3, IGF2BP2, IGF2R, IGFL1, IGLL5, IKBIP, IL1RN, IL33, IL36A, IL4I1, ILF3, ILK, INPP1, INTS11, INTS9, IQGAP3, IRAG1, IRF4, IRF6, ISG15, ISG20, ITGA1, ITGA5, ITGA7, ITGA9, ITGAM, ITGB2, ITGB4, ITIH1, ITIH5, ITPR1, ITPR3, ITPRID2, IVL, JCHAIN, JMJD6, JPH2, JUNB, KANK2, KCNG2, KDM2A, KIF23, KIF5A, KIFC1, KLK13, KMT2A, KNG1, KPNA2, KRR1, KYNU, LAMA4, LAMA5, LAMB2, LAMB3, LAMC1, LAMC2, LAP3, LARP4, LARP4B, LAS1L, LBP, LDB3, LDLRAP1, LHFPL7, LIMA1, LIMK2, LIMS2, LIPA, LMO7, LMOD1, LOC102724594, LPCAT1, LPP, LRG1, LRPAP1, LRRC59, LSP1, LTBP4, LTF, LUC7L, LUC7L3, LUM, LY6D, LYNX1, LYPD3, MAB21L4, MACF1, MACO1, MAGEA4, MAGOH, MALSU1, MAMDC2, MAOA, MAOB, MAP1B, MAP1LC3A, MAP3K20, MARCKSL1, MARF1, MASTL, MATN2, MBD1, MBD3, MCAM, MCM2, MCM3, MCM4, MCM5, MCM6, MCM7, MED22, MED23, MED8, MEPCE, MFAP1, MFAP2, MFAP4, MFAP5, MFGE8, MGLL, MGP, MINPP1, MKI67, MLPH, MMP1, MMP14, MMP2, MMP8, MMP9, MOCS2, MORF4L2, MPO, MPZ, MRFAP1, MRGBP, MRGPRF, MRPL17, MRPL48, MRPS33, MRTO4, MSH2, MSH6, MT1X, MTHFD1L, MTREX, MUC21, MUC5B, MUSTN1, MX1, MX2, MXRA5, MXRA7, MYBBP1A, MYCL, MYH11, MYL6, MYL9, MYLK, MYO1B, MYO1C, MYO9A, NASP, NAT10, NAV3, NBN, NCALD, NCAM1, NCAPD2, NCBP2AS2, NCCRP1, NCF1, NCF2, NCF4, NCSTN, NDRG1, NDRG2, NDUFAF1, NEBL, NEFL, NEGR1, NEXN, NFATC2IP, NIBAN1, NID1, NIFK, NLN, NMD3, NMI, NMT1, NNMT, NOC2L, NOL3, NOLC1, NOM1, NOP10, NOP2, NPL, NPM3, NPNT, NPY, NRAS, NRDC, NSUN2, NT5C3A, NT5E, NTMT1, NTN1, NUCLEOLIN, NUDCD1, NXPE1, NXT1, OAS2, OAS3, OCIAD2, OGFOD1, OGFR, OGN, OLFML1, OLFML3, ORC3, ORM1, ORM2, P2RX1, P3H1, P3H3, P4HA1, P4HA2, PABPC4, PADI1, PAIP1, PALLD, PALM, PANX1, PAPOLA, PAPOLG, PARG, PARN, PARP1, PARP14, PARP6, PARP9, PARVA, PATE1, PAXBP1, PCNA, PCP4, PCYT1A, PDE5A, PDIA6, PDLIM3, PDLIM7, PDRG1, PEDS1, PES1, PFN2, PGAM5, PGK2, PGM5, PGP, PHAX, PHC2, PHF6, PHLDA2, PHYHD1, PIH1D1, PIK3CB, PKIG, PLA2G2A, PLAC9, PLAU, PLAUR, PLBD1, PLBD2, PLCB1, PLCB4, PLCH1, PLEKHA7, PLIN4, PLOD1, PLOD2, PLOD3, PMF1, PML, PODN, POLB, POLD3, POLR1A, POLR3A, POLR3B, POMK, PON1, POSTN, PPAN, PPIB, PPIE, PPIF, PPL, PPP1R12A, PPP1R12B, PPP1R12C, PPP1R14A, PPP6R2, PPWD1, PRC1, PRELP, PRG2, PRG3, PRH1, PRKAR2B, PRKDC, PRKG1, PRMT1, PRPF19, PRPH, PRRC2A, PRSS27, PRUNE2, PSME2, PSME3, PSME4, PSMG4, PTCD1, PTGIS, PTGR1, PTGS1, PTK7, PTN, PTPN1, PTPN2, PTPRE, PTPRJ, PTRH1, PUM1, PUM3, PYCARD, PYCR1, PYGB, PYGM, RAB7B, RALGAPA1, RAN, RANBP1, RANGAP1, RAP2B, RB1, RBM17, RBM19, RBM22, RBM25, RBM28, RBM39, RBM4, RBMX, RBP1, RBP7, RCC1, RCC2, RCN3, RDH10, RECK, RECQL, REL, RFC4, RGPD3, RHCG, RHOT2, RIF1, RIGI, RIMS1, RIN1, RIOX1, RIPK2, RIPPLY3, RMND1, RNASE3, RNASE4, RNASE6, RND2, RNF213, RNMT, RNPS1, RPAP3, RPL36A, RPL7L1, RPP25, RPRD1B, RPRD2, RPS19BP1, RRAS, RRM2, RRP1, RRP15, RSL1D1, RSU1, RTF1, RTF2, RTKN, S100A12, S100A14, S100A16, S100A7, S100B, SAA4, SAAL1, SACK1A, SASH1, SBSN, SBSPON, SCARA5, SCARF2, SCD, SCEL, SCIN, SCN5A, SDCCAG8, SDF2, SEC11A, SEC61A1, SEC61B, SEL1L, SELENBP1, SELENOO, SENP3, SERPINA1, SERPINA6, SERPINA7, SERPINB1, SERPINB13, SERPINB3, SERPINB6, SERPINC1, SERPIND1, SERPINE2, SERPINF2, SERPING1, SERPINH1, SET, SETDB1, SF3A2, SF3B4, SF3B6, SGCB, SGCD, SGCE, SGMS1, SH3BGR, SH3BGRL2, SLC16A1, SLC16A3, SLC1A5, SLC25A28, SLC25A4, SLC2A1, SLC2A3, SLC2A4, SLC33A1, SLC38A2, SLC3A2, SLC4A1AP, SLC7A5, SLC8A1, SLMAP, SLTM, SLURP1, SMARCA4, SMARCA5, SMARCC1, SMC2, SMC4, SMCHD1, SMN1, SMNDC1, SMPD4, SMTN, SNCG, SNRNP27, SNRPN, SNTA1, SNTB1, SNTB2, SNW1, SOAT1, SOD2, SOD3, SORBS1, SORBS2, SORT1, SOX15, SP100, SPARC, SPCS1, SPINK5, SPINK7, SPINT2, SPOP, SPRR3, SRCAP, SREK1, SRFBP1, SRPX, SRSF6, SSC5D, SSR4, SSRP1, ST3GAL4, STAT1, STAT2, STAU1, STK3, STMN2, STX10, STXBP5, SUB1, SUDS3, SULF1, SULT2B1, SUMO2, SUPT16H, SUSD2, SYNCRIP, SYNGR2, SYNM, SYNPO2, SYNPO2L, TACC3, TAF9B, TAGLN, TANGO2, TANK, TAP1, TAP2, TAPBP, TARBP1, TBL3, TCEA1, TCERG1, TCF4, TCHH, TDP1, TELO2, TEP1, TERF2IP, TF, TFE3, TFRC, TGFB1I1, TGM1, TGM2, TGM3, THBS2, THOC1, THOC6, THRAP3, THSD4, TIMP3, TINAGL1, TK1, TLN1, TLN2, TMEM167A, TMEM209, TMEM245, TMEM35A, TMEM40, TMEM41A, TMOD1, TMPO, TMPRSS11A, TMPRSS11B, TMPRSS11E, TMX1, TNC, TNRC6C, TNS1, TNS2, TNS4, TNXB, TOP1, TOP2A, TOR3A, TOX4, TP53I3, TP53INP2, TP63, TPM1, TPM4, TPPP, TPPP3, TPRG1, TPSAB1, TRA2A, TRIM75, TRIO, TRIP13, TRIT1, TRMT1L, TSPYL1, TSR1, TTC38, TTC39A, TTC4, TTC9, TUBB3, TXLNA, TXNDC12, TYMP, U2AF2, U2SURP, UBAC2, UBE2C, UBE2L6, UBE2S, UBR7, UBXN7, UGT1A3, UGT1A7, UPF3B, USP11, USP16, USP20, UTP14A, UTP15, UTP4, VANGL2, VASN, VCL, VIRMA, VMA12, VRK1, VSIG10L, VTN, VWA1, VWF, WARS1, WBP11, WDFY4, WDR12, WDR33, WDR4, WDR43, WDR55, WDR74, WNT5B, WTAP, XAF1, XPO5, XPOT, XRCC4, YTHDF2, ZBTB45, ZC2HC1A, ZC3H11A, ZC3H7A, ZCCHC17, ZNF185, ZNF414, ZNRD2

Column: 12967_2022_3489_MOESM1_ESM.xlsx-Table_S4-Unnamed_7; 12967_2022_3489_MOESM1_ESM.xlsx-Table_S5-Unnamed_3
Genes (176): A2ML1, ACP2, ADAM17, AEBP1, AGRN, ANO6, ANPEP, ANXA6, AOC3, APMAP, APOD, ARHGEF18, ATP1B3, ATRN, BPIFB2, BSG, C2, C3, C4B, C4BPB, CD163, CD276, CD34, CD53, CD58, CEACAM5, CEACAM8, CFH, CFHR5, CFI, CLCA4, CLPTM1L, CLU, CNTN1, COL1A2, COL5A1, COL5A2, COL6A1, COL6A3, COL6A5, COL6A6, COL7A1, CP, CRISP3, CSPG4, CTSB, CTSC, CTSD, CTSL, DNAH17, DSG2, ECE1, EMILIN1, ENTPD1, FAM3D, FBLN1, FBLN2, FBN1, FBN2, FGL2, FKBP10, FKBP7, FMOD, FN1, FSTL1, GAA, GALNT1, GGH, GLB1, GNS, GOLM1, GPNMB, HEXA, HLA-DRA, HMGCS1, HSP90B1, HSPA13, HYOU1, ICAM3, IGF2R, IL17RA, IL4I1, INSR, ITGA2, ITGA9, ITGAM, ITGAV, ITGB1, ITGB2, ITGB6, ITIH2, ITIH3, LAMA2, LAMA3, LAMA4, LAMA5, LAMB1, LAMB2, LAMB3, LAMC1, LAMP1, LCN2, LGALS3BP, LGMN, LMBRD1, LRP1, LUM, M6PR, MAN2B1, MCAM, MFAP4, MFGE8, MME, MMRN1, MON2, MPO, MRC1, MRC2, MXRA5, MYH11, NCLN, NCSTN, NID2, NPTN, NT5E, OLFM4, ORM2, OS9, P3H1, P3H3, P4HA1, PIGS, PLBD1, PLD3, PLOD1, PLOD2, PLOD3, PLTP, PLXND1, POSTN, PRNP, PSAP, PTGFRN, PTK7, PTPN23, PXDN, RCN3, RHCG, SCARA5, SEMA4D, SERPINA7, SERPINB2, SERPING1, SERPINH1, SIGLEC1, SIGLEC16, SIRPB1, SLC2A1, SLC39A14, SLC3A2, SLC4A7, SOD3, SPARC, SPINK5, STAB1, SULF1, SYNE1, TFRC, TGFB1, TIMP3, TMEM87A, TNC, TOR1AIP1, TSPAN6, UBE4A, VWF

Column: 12967_2022_3489_MOESM1_ESM.xlsx-Table_S6-Unnamed_4
Genes (573): ABCA2, ACP2, ACTL10, ADAM10, ADAM15, ADAM17, ADAM21, ADAM9, ADAMTS19, ADAMTSL4, ADCY4, ADGRA3, ADIPOR1, AGA, AGRN, AKAP8, ALCAM, ALDOA, ALG9, ALPI, ALPL, ALPP, ANO6, ANPEP, ANTXR1, AP1G1, APLP2, APMAP, ARSB, ARSK, ARSL, ASAH1, ASPH, ATF6, ATF6B, ATIC, ATP1B1, ATP1B3, ATP6AP1, ATP6V0A1, ATP6V0A2, ATP6V0E1, ATRN, AXL, B3GALT6, B3GNT2, B4GALT3, BCAM, BMP1, BPNT2, BSCL2, BSG, BST2, BTD, BTN2A1, C1orf159, C4BPB, CACNA2D1, CADM1, CADM4, CALD1, CALU, CANT1, CD109, CD151, CD276, CD44, CD46, CD47, CD55, CD58, CD59, CD63, CD83, CD9, CDC50A, CDCP1, CDH13, CDH2, CEACAM7, CEMIP2, CEP128, CERCAM, CERS5, CERS6, CES3, CGA, CHPF2, CHST12, CHST13, CHST3, CHSY1, CLDND1, CLIC1, CLMP, CLN5, CLPTM1, CLPTM1L, CLTC, CLU, CNNM2, CNNM3, CNNM4, CNPY3, CNTNAP1, COL12A1, COL5A1, COL6A1, COL7A1, COLGALT1, CPD, CPM, CPVL, CREG1, CRELD2, CRTAP, CSF2RA, CSGALNACT1, CSPG4, CTSA, CTSB, CTSC, CTSD, CTSF, CTSL, CTSV, CTTN, CXADR, DCBLD2, DDX1, DDX18, DDX21, DDX3X, DDX46, DMXL1, DNASE2, DNER, DPP7, DPY19L4, DSC2, DSG2, DSTN, ECE1, EDEM3, EFNA1, EGFR, EIF2AK3, ELFN2, EMC1, ENG, ENO1, ENPP1, EOGT, EPHA2, ERAP1, ERBB3, ERGIC2, ERLEC1, ERLIN1, ERMP1, ERO1A, ESAM, EXT2, EXTL2, EXTL3, FAM171A2, FAM20B, FAM234A, FAM234B, FAS, FBLN1, FBLN7, FBN2, FCGRT, FICD, FKBP10, FKBP14, FKBP7, FKBP9, FLNA, FOLR1, FOXRED2, FRRS1, FSTL1, FSTL3, FUCA1, FUCA2, FXR1, G3BP2, G6PD, GAA, GAK, GALNS, GALNT1, GBA1, GCNT2, GDI1, GGH, GGT1, GINM1, GLA, GLB1, GLCE, GLG1, GLMP, GLT8D1, GNPTAB, GNPTG, GNS, GOLIM4, GOLM1, GPC1, GPR107, GRN, GUSB, GXYLT1, H6PD, HDGF, HEXA, HEXB, HFE, HGSNAT, HLA-B, HLA-C, HLA-F, HMGB1, HMGN1, HNRNPA1, HNRNPA2B1, HNRNPC, HNRNPH1, HNRNPL, HPX, HS2ST1, HSP90AB1, HSP90B1, HSPA13, HSPA1B, HSPA5, HSPA6, HSPA8, HSPG2, HYAL2, HYOU1, ICAM1, ICAM5, IFI30, IFNAR2, IFNGR1, IGF1R, IGF2R, IGFBP3, IGSF3, IGSF8, IKBIP, IL6ST, INSR, ITFG1, ITGA1, ITGA2, ITGA3, ITGA5, ITGA6, ITGAV, ITGB1, ITGB2, ITGB4, ITGB5, ITGB8, ITM2B, ITPR1, ITPRIP, KHSRP, KIAA0319L, KIAA1549, KIRREL1, KPNA2, L1CAM, LAMA5, LAMB1, LAMB3, LAMC1, LAMC3, LAMP1, LAMP2, LCN2, LEMD2, LGALS1, LGALS3BP, LGMN, LGR4, LIFR, LIPA, LMAN2, LMF2, LMNA, LMNB1, LNPEP, LPL, LRP1, LRP10, LRP8, LRPAP1, LRRC8A, LTBP1, LTBR, LY6K, LYPD3, M6PR, MAN2B1, MAN2B2, MANBA, MBD2, MCAM, MCOLN1, MELTF, MET, METTL9, MIA3, MICA, MICB, MINPP1, MORF4L2, MPZL1, MPZL2, MRC2, MSLN, MST1R, MUC13, MUC16, MYOF, NAAA, NAGA, NAGLU, NASP, NBL1, NCEH1, NCLN, NCR3LG1, NCSTN, NECTIN1, NEO1, NEU1, NHLRC3, NID2, NOMO3, NOTCH1, NPC1, NPM1, NPR3, NPTN, NRDC, NRP1, NT5E, NUCKS1, NUDCD2, NUP210, OGFOD3, OLFM1, OLFML2A, OS9, OSMR, P3H1, P3H4, P4HA1, P4HA2, P4HA3, P4HB, P4HTM, PBXIP1, PCBP1, PCYOX1, PDGFD, PDIA4, PFKP, PGK1, PIEZO1, PIGN, PIGS, PIGT, PKD2, PLA2G15, PLAUR, PLBD2, PLD3, PLOD1, PLOD2, PLOD3, PLPP2, PLXNA1, PLXNB1, PLXNB2, PLXND1, PODXL, PODXL2, POFUT1, POFUT2, POFUT3, POFUT4, POGLUT1, POGLUT2, POGLUT3, POMGNT2, POMK, POMT2, PON1, PON2, PPIA, PPIB, PPT1, PPT2, PRCP, PRKCSH, PRNP, PRPF19, PRSS21, PRSS23, PSAP, PTBP1, PTGFRN, PTK7, PTPRF, PTPRJ, PTPRK, PTPRM, PTPRS, PTTG1IP, PVR, PXDN, QSOX1, QSOX2, RBM3, RCN1, RCN3, RHBDF2, RNASET2, RNF149, ROBO1, ROR2, RPL12, RPL21, RPL4, RPL7A, RPL8, RPN1, RPN2, RPS5, SCAP, SCARA3, SCARA5, SCARB2, SDHA, SDK1, SEL1L, SELENON, SEMA3B, SEMA3C, SEMA4B, SEPTIN9, SERPINH1, SET, SEZ6L2, SFPQ, SGCE, SIAE, SIL1, SIRPB1, SLBP, SLC12A4, SLC12A6, SLC12A7, SLC12A9, SLC15A4, SLC1A3, SLC1A5, SLC22A4, SLC29A1, SLC2A1, SLC39A10, SLC39A14, SLC39A6, SLC3A2, SLC43A3, SLC44A1, SLC44A2, SLC46A1, SLC4A7, SLC7A1, SLC9D1, SLCO3A1, SMOC1, SORCS2, SORL1, SORT1, SPPL2A, SPTAN1, SPTBN1, SSR1, SSR2, ST3GAL1, ST3GAL4, ST6GALNAC4, STIM1, STS, STT3A, STT3B, SUMF1, SUMF2, SUN1, SUN2, SUSD2, SYPL1, TACSTD2, TAF15, TFPI2, TFRC, TGFB1, TGFBR3, THSD4, TIMP1, TINAGL1, TLR3, TM2D1, TM2D3, TM9SF3, TMED4, TMED9, TMEM106C, TMEM131, TMEM245, TMEM259, TMEM59, TMEM62, TMEM87A, TMEM87B, TMEM9, TMTC3, TMX3, TNPO3, TOMM70, TOR1AIP2, TOR1B, TOR2A, TOR4A, TPBG, TPP1, TPR, TRAM1, TSPAN13, TSPAN15, TSPAN3, TTC17, TTYH3, TUBB4B, TXNDC11, TXNDC15, TXNDC16, TXNDC5, UGGT1, UGGT2, ULBP2, USO1, VASN, VDAC1, VSIG10, VSIR, VTN, WNT10B, WNT5A, YBX1, YWHAB, YWHAQ, ZFHX4

Column: 12967_2022_3489_MOESM1_ESM.xlsx-Table_S7-Unnamed_2
Genes (699): A2M, AATF, ABCE1, ABCF1, ABCF2, ABRAXAS2, ACBD3, ACTB, ACTN1, ACTN4, AEBP2, AHCYL1, AKAP8, AKAP8L, ALB, ALDH1A3, ANAPC4, ANKHD1, ANP32B, ANP32E, AP2M1, AP3B1, APEH, ARCN1, ARHGEF12, ARIH1, ARIH2, ARMC8, ASCC2, ASNS, ASPH, ATP5F1A, ATP5F1B, ATXN2L, BAIAP2, BAIAP2L1, BCCIP, BCLAF1, C1orf167, CAMK2G, CANX, CAPN1, CAPRIN1, CARS1, CAVIN1, CCDC47, CCDC86, CCNK, CCT2, CCT3, CCT4, CCT5, CCT6A, CCT7, CCT8, CD109, CD276, CD2BP2, CDC16, CDC23, CDC27, CDC40, CDC5L, CDC73, CEP85, CHAF1B, CHSY1, CKAP4, CLINT1, CLPB, CLTC, COL17A1, COLGALT1, COPG1, COPS2, COPS3, CORO1C, CPNE3, CPSF6, CPSF7, CPVL, CSDE1, CSNK2A1, CTNNB1, CTNNBL1, CTNND1, CTPS1, CTTN, CWC27, DAP3, DARS1, DBT, DCAF1, DCTN2, DCTN4, DDX1, DDX17, DDX18, DDX20, DDX21, DDX24, DDX27, DDX39A, DDX3X, DDX41, DDX46, DDX47, DDX49, DDX5, DDX50, DDX52, DDX56, DEK, DGKE, DHX15, DHX40, DHX9, DLST, DMAP1, DNAJC10, DNAJC2, DRG1, DSG2, DSG3, DTNBP1, DYNC2I2, EDC3, EED, EEF1A1, EEF1B2, EEF1D, EEF1G, EEFSEC, EFTUD2, EIF2A, EIF2AK2, EIF2B4, EIF2B5, EIF2D, EIF2S1, EIF2S2, EIF2S3, EIF3A, EIF3B, EIF3C, EIF3D, EIF3E, EIF3F, EIF3G, EIF3H, EIF3I, EIF3J, EIF3L, EIF3M, EIF4A1, EIF4B, EIF5, EIF5B, ELAC2, ELP3, EPB41L2, EPB41L5, ESRRA, ETF1, EWSR1, EXD2, EXOSC10, EXOSC9, FAM120A, FAM91A1, FARSB, FASTKD4, FBXL13, FIP1L1, FKBP10, FKBP9, FLII, FNBP1L, FUCA1, FUCA2, FUS, FXR1, FXR2, G3BP2, GAA, GAPDH, GART, GATAD2B, GBA1, GEMIN4, GEMIN5, GGNBP2, GIT1, GLB1, GLUD1, GNL1, GNL2, GNL3, GNL3L, GNS, GPATCH4, GPC1, GPHN, GPS1, GRK6, GRSF1, GSN, GSPT1, GSPT2, GTF2E1, GTF2F1, GTF3C3, GTF3C4, GTF3C5, GTPBP4, GYG1, GYS1, H1-2, H1-5, H2AZ1, H2BC12, H3-5, H4C1, H6PD, HADHA, HBS1L, HCFC1, HDAC1, HDAC2, HDAC3, HELLS, HEXA, HEXB, HEXIM1, HIBCH, HMGA1, HMGB1, HMMR, HNRNPA1, HNRNPC, HNRNPDL, HNRNPH1, HNRNPH2, HNRNPK, HNRNPL, HNRNPM, HNRNPR, HNRNPU, HNRNPUL1, HNRNPUL2, HP1BP3, HSP90AA1, HSP90AB1, HSP90B1, HSPA14, HSPA1A, HSPA5, HSPA8, HSPA9, HSPD1, HTATSF1, IARS1, ICE1, IFI16, IFRD2, IFT56, IFT70A, IFT74, IGF1R, IGF2BP1, IGF2BP2, IGF2BP3, IK, IKBIP, ILF2, ILF3, IMPDH2, INF2, IQGAP1, ITGA6, IVNS1ABP, JMJD6, JUP, KARS1, KEAP1, KHDRBS1, KIF22, KIF2C, KIF3B, KIFC1, KLHDC4, KNOP1, KPNA1, KPNA2, KPNA3, KPNA4, KPNA6, KPNB1, KRT1, KRT10, KRT13, KRT14, KRT15, KRT17, KRT2, KRT5, KRT6A, KRT8, KRT9, LAMC2, LAMP1, LAMP2, LARP1, LAS1L, LCP1, LGALS3BP, LIG3, LMNA, LRRC1, LRRC47, LRRC59, LRRC8A, LRRFIP1, LSG1, LSM14B, LTV1, LUC7L, LUM, LYAR, MAP7D1, MAPKAP1, MAPKAPK2, MAPRE3, MAT2A, MATR3, MCM3, MCM4, MCM5, MCM7, MCMBP, MED1, MEPCE, METAP2, MFAP1, MOCOS, MOGS, MPHOSPH10, MPP7, MRM3, MRPL37, MRPS27, MRPS30, MRPS9, MRTO4, MSN, MTA2, MTA3, MTDH, MYBBP1A, MYH9, NAA15, NACA, NACC1, NAGLU, NAP1L1, NAP1L4, NARS1, NCAPH, NCBP1, NCBP3, NCLN, NECTIN1, NF2, NHERF1, NMD3, NMT1, NOA1, NOC2L, NOC3L, NOLC1, NONO, NOP2, NOP56, NOP58, NOP9, NPLOC4, NPM1, NPM3, NRF1, NSUN2, NUCKS1, NUCLEOLIN, NUFIP2, NUP85, NUP93, NUP98, NUSAP1, NXF1, OXSR1, P3H1, P4HA1, P4HA2, P4HB, PA2G4, PABPC1, PABPC1L, PABPN1, PACSIN2, PACSIN3, PAF1, PAK2, PARP1, PARP2, PCYT1A, PDAP1, PDCD4, PDE12, PDIA4, PDIA5, PDIA6, PDZD8, PES1, PHAX, PHF23, PIP4K2B, PIP4K2C, PKM, PKP1, PLBD2, PLD3, PLOD1, PLOD2, PLOD3, PNN, POLD2, POLD3, POLR3C, POMGNT2, PPIB, PPIL4, PPM1G, PPP1R10, PPP1R12A, PPP2R2A, PPP4R2, PPP6R1, PPP6R3, PRCP, PRDM11, PRKAR2A, PRKCI, PRKCSH, PRMT1, PRMT3, PRMT5, PRPF3, PRPF4, PRRC2A, PSAP, PSIP1, PSMC1, PSMC3, PSMD12, PSMD2, PSMD3, PSMD4, PSMD5, PSME3IP1, PSME4, PTBP1, PTCD3, PTGES3, PTPRK, PUF60, PWP1, PYGB, QSOX2, RACGAP1, RACK1, RAD21, RANBP2, RANBP3, RANBP9, RANGAP1, RARS1, RBBP4, RBBP5, RBBP7, RBM14, RBM17, RBM27, RBM34, RBM42, RCC1, RCC2, RFC1, RIOK2, RIOX2, RNMT, RO60, RPA1, RPAP3, RPH3AL, RPL10A, RPL11, RPL12, RPL13, RPL13A, RPL15, RPL18, RPL18A, RPL21, RPL22, RPL23A, RPL26, RPL27, RPL27A, RPL29, RPL3, RPL30, RPL31, RPL32, RPL38, RPL4, RPL5, RPL6, RPL7, RPL7A, RPL8, RPLP0, RPLP1, RPN1, RPP30, RPS10, RPS11, RPS13, RPS16, RPS18, RPS2, RPS23, RPS26, RPS27, RPS3, RPS3A, RPS4X, RPS6, RPS7, RPS8, RPS9, RPSA, RRP1, RRP1B, RRP9, RSL1D1, RUVBL1, RUVBL2, SAAL1, SACK1D, SACK1H, SART1, SCO2, SDAD1, SEC62, SEC63, SELENON, SENP3, SEPTIN11, SEPTIN9, SERBP1, SET, SF1, SF3A2, SF3A3, SF3B1, SF3B2, SFPQ, SGSH, SHCBP1, SLC25A12, SLC25A13, SLC25A5, SLC3A2, SMARCA5, SMARCD3, SMARCE1, SNRNP70, SNRPB, SNRPD1, SNW1, SNX18, SOWAHC, SP1, SPATS2L, SPICE1, SQSTM1, SRP68, SRP72, SRPK1, SRSF1, SRSF2, SRSF3, SRSF5, SSB, SSRP1, ST13, STAU1, STAU2, STK24, STK26, SUB1, SUZ12, SYNCRIP, TAF15, TAF1B, TAF7, TARS1, TBL2, TCERG1, TCP1, TEX10, TFCP2, TFCP2L1, TFRC, THAP12, THRAP3, TKT, TOE1, TP53, TP63, TRIM25, TRIM26, TRIM41, TRIM56, TRIOBP, TRIP4, TRMT6, TSR1, TSSC4, TTC27, TUBA1A, TUBA1B, TUBA1C, TUBAL3, TUBB, TUBB2A, TUBB4B, TUBB6, TWNK, TXLNA, TXLNG, TXNDC5, TXNDC9, U2AF1, U2AF1L4, U2AF2, U2SURP, UBC, UBE2H, UBE2O, UBP1, UBTF, UBXN7, UFL1, UGDH, UPF3B, URI1, USP15, USP39, UTP14A, UTP18, UTP3, UTP4, VANGL1, VARS1, VCP, VTN, WASHC2C, WASL, WBP11, WDR26, WDR46, WDR70, WRNIP1, XRCC5, XRCC6, XRN2, YARS1, YBX1, YBX3, YY1, ZBTB7A, ZC3H15, ZFP91, ZFR, ZNF207, ZNF326, ZNF622, ZNF768, ZWILCH

Column: 12967_2022_3489_MOESM1_ESM.xlsx-Table_S8-Unnamed_2
Genes (946): AARS1, ABCD3, ABCF1, ABHD12, ABHD14B, ACADVL, ACAT1, ACLY, ACP1, ACP2, ACSL3, ACSL4, ACTB, ACTC1, ACTN1, ADAM15, ADGRG1, ADGRG6, ADRM1, AGK, AHSA1, AIMP2, ALB, ALCAM, ALPG, AMIGO2, ANKRD28, ANO6, ANXA1, AP1B1, AP1G1, AP1M1, AP1M2, AP2A2, AP2B1, AP2M1, AP3B1, APLP2, APMAP, APOA1, APP, AREG, ARF3, ARF4, ARHGAP1, ARL1, ARPC4, ASB7, ASPH, ASS1, ATAD3C, ATL3, ATP1A1, ATP1A2, ATP1B1, ATP1B3, ATP2A2, ATP5F1A, ATP5F1B, ATP5F1C, ATP5MF, ATP5MG, ATP5MK, ATP5PB, ATP5PD, ATP5PO, ATP6V1A, ATXN10, AXL, B3GALT6, B3GAT3, B3GNT9, B4GALT1, B4GALT7, B4GAT1, BASP1, BAX, BCAM, BCLAF1, BPNT2, BRI3BP, BRIX1, BSG, BZW2, C1QBP, C5orf15, CAB39L, CADM4, CALM2, CAND1, CANX, CAPN1, CAPNS1, CASC3, CAV1, CCDC126, CCDC47, CCN1, CCT2, CCT3, CCT4, CCT5, CCT6A, CCT7, CCT8, CD109, CD274, CD276, CD320, CD44, CD46, CD47, CD58, CD59, CD63, CD68, CD81, CD9, CDC42, CDC50A, CDC73, CDCP1, CDH1, CDH3, CDK1, CDK11A, CDKN2A, CFL1, CHCHD3, CHP1, CHST3, CHST7, CHSY1, CLDN4, CLTC, CLU, COG3, COMT, COPA, COPB1, COPE, COPG1, COPG2, COX4I1, COX5A, COXFA4, CPD, CSE1L, CST5, CTNNA1, CTNNB1, CTNND1, CTPS1, CTR9, CTSA, CTSC, CUL4B, CXADR, CYB5B, CYB5R3, CYC1, CYRIB, DAD1, DAG1, DAP3, DARS1, DCD, DDB1, DDOST, DDR1, DDX17, DDX24, DDX39A, DDX3X, DDX47, DDX5, DHX15, DHX30, DHX9, DLST, DNAJA1, DNAJA2, DNAJB11, DNAJB6, DNAJC9, DNM1L, DPM1, DSC2, DSC3, DSE, DSG2, DSG3, DSP, DYNC1H1, DYNC1LI1, EBNA1BP2, ECE1, EDC4, EDIL3, EEF1A1, EEF1B2, EEF1D, EEF1E1, EEF1G, EEF2, EFCAB14, EFNB1, EFNB2, EGFR, EHD4, EIF2B1, EIF2B2, EIF3A, EIF3B, EIF3C, EIF3D, EIF3E, EIF3F, EIF3H, EIF3K, EIF3L, EIF3M, EIF4A1, EIF4A3, EIF4G1, EIF4G2, EIF5, EIF5A2, EIF6, EMB, EMD, ENDOD1, EPCAM, EPHA1, EPHA2, EPRS1, ERAL1, ERBB2, ERLIN2, ERP44, ESYT1, ETFA, EXTL2, F11R, F3, FAF2, FAM120A, FAM162A, FAM174A, FAM20B, FAM234A, FAM234B, FARSA, FAS, FAU, FBXO2, FGFR2, FLNA, FTSJ3, FUS, FXR1, FZD2, G6PD, GAA, GADD45GIP1, GALNT10, GALNT2, GALNT3, GANAB, GAPDH, GBA1, GCN1, GFPT1, GFUS, GLA, GLB1, GLG1, GLIPR1, GLRX3, GLT8D1, GNB1, GNG12, GNL1, GNL3, GNPTAB, GNPTG, GOLIM4, GOLM1, GOLM2, GPC1, GPD2, GPR107, GRB2, GRWD1, GSN, GSTK1, GSTP1, GTPBP4, GYS1, H1-2, H2AC1, H2AC12, H2AZ1, H2BC11, H2BC12, H2BC17, H2BC5, H3-5, H3C1, H4C1, HBB, HBD, HEXB, HFE, HLA-A, HLA-C, HNRNPA0, HNRNPA1L2, HNRNPC, HNRNPF, HNRNPH1, HNRNPK, HNRNPM, HNRNPU, HNRNPUL1, HNRNPUL2, HRNR, HS2ST1, HSD17B12, HSP90AA1, HSP90AB1, HSP90B1, HSPA1B, HSPA5, HSPA8, HSPA9, HSPB1, HSPBP1, HSPD1, HSPH1, HYOU1, IARS1, ICAM1, IER3IP1, IFIT1B, IFITM1, IGF1R, IGF2BP2, IGF2R, IGFBP7, IGSF3, ILF2, ILF3, IMMT, INSR, IPO4, IPO5, IPO7, IPO9, IQGAP1, ITCH, ITGA2, ITGA3, ITGA5, ITGA6, ITGAV, ITGB1, ITGB4, ITGB5, ITGB8, IWS1, JAG1, JAG2, JUP, KARS1, KBTBD3, KHDRBS1, KIAA0319L, KIF5C, KIRREL1, KPNA2, KPNB1, KRT1, KRT10, KRT14, KRT16, KRT17, KRT18, KRT2, KRT5, KRT6A, KRT6B, KRT8, KRT9, L1CAM, LAMP1, LAMP2, LARP7, LARS1, LCP1, LDHA, LDHB, LDLR, LEO1, LETM1, LGALS1, LGALS3BP, LMAN1, LMAN2, LMBRD1, LNPEP, LPCAT1, LRP8, LRPAP1, LRPPRC, LRRC59, LRRC8A, LRRC8D, LRRD1, LSM4, LSR, LUC7L2, LYPD3, M6PR, MACROH2A1, MAGEA4, MAGOH, MAL2, MAN1B1, MAN2A1, MAN2A2, MAP4, MAP7D1, MARCKS, MATR3, MCM3, MCM4, MCM5, MCM7, MELTF, MET, MFGE8, MGAT2, MGAT4B, MGAT5, MGRN1, MICA, MICB, MICOS13, MMP14, MMS19, MOGS, MOV10, MPDU1, MRC2, MRPL1, MRPL10, MRPL11, MRPL12, MRPL13, MRPL15, MRPL17, MRPL18, MRPL19, MRPL2, MRPL20, MRPL21, MRPL22, MRPL23, MRPL24, MRPL27, MRPL28, MRPL3, MRPL30, MRPL32, MRPL34, MRPL35, MRPL37, MRPL38, MRPL39, MRPL4, MRPL41, MRPL42, MRPL43, MRPL44, MRPL45, MRPL47, MRPL49, MRPL50, MRPL51, MRPL52, MRPL53, MRPL57, MRPL58, MRPL9, MRPS10, MRPS14, MRPS16, MRPS17, MRPS18A, MRPS18B, MRPS2, MRPS22, MRPS23, MRPS24, MRPS25, MRPS26, MRPS27, MRPS28, MRPS30, MRPS31, MRPS33, MRPS34, MRPS35, MRPS5, MRPS7, MRPS9, MRTO4, MST1R, MT-ATP6, MT-CO2, MTCH2, MTHFD1, MVP, MYBBP1A, MYH9, MYL12A, MYL6, MYO1A, MYO1F, MYOF, MYSM1, NAMPT, NAP1L1, NCAPD2, NCSTN, NDFIP1, NDRG1, NDUFA10, NDUFA5, NDUFS2, NDUFS3, NECTIN1, NECTIN2, NEO1, NLRP2, NPM1, NPM3, NPTN, NSUN2, NUP93, OASL, OPA1, OSMR, OTUB1, OXSR1, P4HB, PABPC1, PABPC4, PACC1, PACS1, PAF1, PANX1, PARP1, PARP2, PARP4, PCBP2, PCNA, PDCD6, PDCD6IP, PDIA6, PDPN, PFKP, PGAM5, PGRMC1, PGRMC2, PHB1, PHB2, PHGDH, PITPNB, PKM, PKP1, PLAUR, PLD3, PLIN3, PLP2, PLXNA1, PLXNB1, PLXNB2, PNN, POP1, PPIB, PPME1, PPP2R1A, PPP2R2B, PPP2R5A, PPP6C, PPP6R3, PRDX1, PRDX6, PRKCG, PRKCSH, PRKDC, PRKRA, PRNP, PROCR, PROM2, PRPS2, PRPSAP1, PSAP, PSMA5, PSMC1, PSMC2, PSMC3, PSMC4, PSMC5, PSMC6, PSMD11, PSMD12, PSMD13, PSMD14, PSMD2, PSMD3, PSMD5, PSMD7, PSMD8, PSME1, PSME2, PSME3, PTBP1, PTCD3, PTGFRN, PTK7, PTPN1, PTPRF, PTPRG, PTPRK, PTRH2, PUF60, PURA, PURB, PVR, PWP1, PYGL, PYGM, QSOX1, QSOX2, RAB10, RAB11A, RAB14, RAB21, RAB2A, RAB35, RAB5A, RAB5C, RAB7A, RAC2, RACK1, RALA, RALY, RALYL, RAN, RAP1B, RARS1, RBBP4, RBM28, RBM4B, RBM8A, RDH11, REEP5, RFC3, RHOC, RIC8A, RNH1, RO60, RPL10, RPL10A, RPL11, RPL12, RPL13, RPL13A, RPL14, RPL15, RPL17, RPL18, RPL18A, RPL19, RPL21, RPL22, RPL23, RPL23A, RPL24, RPL26, RPL27, RPL27A, RPL28, RPL29, RPL3, RPL30, RPL31, RPL32, RPL34, RPL35, RPL35A, RPL36, RPL36A, RPL36AL, RPL37, RPL37A, RPL38, RPL4, RPL5, RPL6, RPL7, RPL7A, RPL8, RPL9, RPLP0, RPLP1, RPLP2, RPN1, RPN2, RPP25L, RPP38, RPP40, RPS10, RPS11, RPS12, RPS13, RPS14, RPS15, RPS15A, RPS16, RPS17, RPS18, RPS19, RPS2, RPS20, RPS23, RPS24, RPS25, RPS26, RPS27, RPS27A, RPS28, RPS3, RPS3A, RPS4X, RPS5, RPS6, RPS7, RPS8, RPS9, RPSA, RRP1B, RRS1, RTCA, RUVBL1, RUVBL2, S100A11, S100A2, S100A6, SAAL1, SAE1, SAP30BP, SAR1A, SART3, SCAMP3, SCARB2, SCPEP1, SDC1, SDC4, SEC61B, SEMA4B, SEMA4C, SERBP1, SERPINE1, SERPINH1, SEZ6L2, SFN, SFXN1, SIGIRR, SIRPA, SKP1, SLC12A4, SLC1A3, SLC1A4, SLC1A5, SLC25A11, SLC25A13, SLC25A24, SLC25A3, SLC25A5, SLC25A6, SLC29A1, SLC2A1, SLC38A2, SLC38A5, SLC39A10, SLC39A14, SLC39A6, SLC39A7, SLC3A2, SLC44A2, SLC4A7, SLC7A1, SLC7A5, SNAP29, SNRNP70, SNRPB, SNRPB2, SNRPC, SNRPD1, SNRPD2, SNRPD3, SNRPE, SNRPF, SNX2, SORL1, SORT1, SP110, SPATS2L, SPINT1, SPINT2, SQSTM1, SRI, SRP19, SRP68, SRPRB, SRSF1, SRSF10, SRSF2, SRSF3, SRSF6, SRSF7, SSB, SSBP1, SSR1, SSR4, ST14, STK26, STOML2, STX7, STXBP3, SURF6, SYAP1, SYNCRIP, SYPL1, TACSTD2, TAF15, TBL2, TCP1, TENM3, TEX10, TFB2M, TFRC, TGM2, TGOLN2, THBS1, TIMM44, TIMM50, TLN1, TM9SF3, TMCO1, TMED10, TMED2, TMED4, TMED7, TMED9, TMEM109, TMEM132A, TMEM179B, TMEM33, TMX1, TNPO1, TOMM22, TOMM40, TOMM70, TOP1, TPBG, TPD52L2, TPM4, TPST2, TRA2A, TRA2B, TRAP1, TRIM25, TRIM28, TRMT10C, TTN, TUBA1A, TUBA1B, TUBA1C, TUBA4A, TUBAL3, TUBB, TUBB3, TUBB4B, TUBB6, TUFM, TXN, U2AF1L4, U2AF2, UBE2N, UBQLN1, UBTF, UGDH, UMPS, UNC13D, UPF1, UQCRB, UQCRC2, UQCRQ, USP36, USP5, UST, VAMP3, VAPA, VASP, VDAC1, VDAC2, VDAC3, VKORC1L1, VPS35, VPS4A, VPS51, VSIR, VTA1, VTN, WDFY3, XPO1, XPO5, XRCC6, XYLT2, YBX1, YBX3, YWHAB, YWHAE, YWHAG, YWHAQ, YWHAZ, ZC3H18, ZC3HAV1, ZNF320, ZNF625, ZW10
